Paper: PMC3263722
Gene lists read by software from the paper's tables and supplementary files (Rummagene). Names were converted to human gene symbols, whatever the organism studied; row order is not kept.

Column: PHARMACEUTICS2011-651909.nxml--Batch_code
Caption: endurance, tensile strength, % elongation and thickness of factorial design batches are shown in **Table 4**  Evaluation parameters of factorial batches F1 to F9F1F2F3F4F5F6F7F8F9
Genes (7): ATP5PF, F2, F3, F5, F7, F8, F9
